Paper: PMC5084638
Source: Rummagene, which extracts columns of genes from supplementary tables. Genes are given as human symbols even where the study used another organism, and not in the table's order.

Column: tp-100-2276-s001.docx-0-GENE
Caption: SUPPLEMENTARY MATERIAL
Genes (8): CCL2 IFNA1 ICAM1 TNF TBP TNFAIP3 CXCL10 IL6
